Paper: PMC10806268 (part 68 of 167)
Source: Rummagene, which extracts columns of genes from supplementary tables. Genes are given as human symbols even where the study used another organism, and not in the table's order.

Column: mmc5.xlsx-h_all_v2022_1_Hs_symbols-Unnamed_186
Genes (1049): A2M, A3GALT2, ABCB4, ABHD17B, ABHD8, ABL1, ABL2, ABO, ACACB, ACAN, ACE2, ACKR2, ACOT11, ACSL3, ACSL6, ACTL6B, ACTN3, ACVRL1, ADAM17, ADAM28, ADRB2, AGAP2, AGO4, AGRN, AGT, AHR, AK3, AKAP10, AKAP12, AKAP4, AKT2, ALKBH1, ALS2, AMBRA1, AMER1, AMPD3, ANAPC2, ANGPTL5, ANKRD17, ANKRD53, ANKRD54, ANKRD9, ANLN, ANXA11, ANXA2, AP2S1, APBB2, APH1A, APLNR, APOA2, APOA4, APOE, APOF, APOL2, APP, ARC, ARF6, ARG2, ARHGAP35, ARHGAP40, ARHGEF10, ARHGEF16, ARHGEF7, ARL2, ARPC5L, ARSA, ASH1L, ASPM, ASRGL1, ATF6B, ATG13, ATG14, ATG5, ATMIN, ATP11B, ATP1A1, ATP5ME, ATP6V0A4, ATP6V1H, ATRX, AVEN, AXIN2, AZIN1, B3GALT1, B3GAT1, B3GAT3, B4GALT2, B4GALT4, BAD, BAG5, BAG6, BAIAP2L1, BAK1, BANF1, BARD1, BCL10, BCL11A, BCL2, BCL2L1, BCL2L13, BCL2L2, BCL9, BDKRB2, BDNF, BGLAP, BHLHA15, BLOC1S1, BMF, BMI1, BMP2, BMP5, BMP6, BMP7, BMPER, BMPR2, BNIP3, BPHL, BPNT2, BPTF, BRAF, BRD9, BRIP1, BRSK1, BTK, BTRC, C5AR1, C7, CA9, CABP1, CACNA1C, CACNA1H, CACNG1, CACNG4, CACNG7, CAD, CADPS, CALHM4, CALR, CAMK2B, CAMK2D, CAMSAP1, CAP2, CARD10, CARMIL1, CAV1, CBL, CBLB, CCDC186, CCDC40, CCL18, CCL21, CCL27, CCL3, CCL5, CCN2, CCNP, CCP110, CD1D, CD1E, CD274, CD300LG, CD33, CD40, CD40LG, CD9, CDC20, CDC25B, CDC42BPA, CDHR3, CDKL3, CDS2, CDYL, CFAP221, CFAP46, CFAP95, CHD5, CHFR, CHMP2A, CHMP3, CHMP4C, CHRNA1, CHST8, CIDEA, CKMT2, CLASP2, CLDN1, CLEC4D, CLEC4G, CLINT1, CLIP1, CLTA, CLTB, CLU, CNBD2, CNNM2, CNOT10, CNTNAP1, COG3, COL16A1, COL6A3, COLQ, COMMD1, COPS2, COX7A1, COX7B, CPEB3, CPN1, CPNE1, CRACR2A, CRB2, CREB1, CREB5, CREBL2, CREM, CRK, CRKL, CRLF1, CROT, CSF1R, CSF2, CSF2RB, CSF3R, CSK, CSNK1D, CSPG4, CTCF, CTDP1, CTSA, CUX2, CX3CL1, CX3CR1, CXCL13, CXCL2, CXCL5, CXCR4, CXCR5, CYB561A3, CYB5R4, CYC1, CYLD, CYP11B1, CYP1B1, CYP26A1, CYP27B1, CYP2A6, CYP7B1, DAB2IP, DAPK3, DCDC2C, DCLRE1A, DCPS, DDX1, DDX19A, DEFB1, DENND1B, DGKK, DHX16, DHX36, DIS3, DLAT, DMAP1, DNAAF4, DOC2A, DPF3, DPP4, DRAXIN, DRD3, DSTYK, DTL, DUSP1, DUSP19, DUT, DVL2, DYNLL2, DYRK2, E2F2, E2F4, EBF2, EDN1, EDN2, EDNRA, EEF1G, EFEMP1, EFNA3, EFR3A, EGF, EGFR, EID2, EIF4E3, EIF4G1, EIF5A, EIF5B, ELF1, EMC1, EML4, EMX1, ENKUR, ENO2, ENPEP, ENY2, EPGN, EPHA1, EPHA2, EPHA3, EPHB4, EPHX1, EPO, EQTN, ERBB4, EREG, ERF, EXOC2, EXOC4, EXT1, F8A1, FA2H, FAP, FAU, FBP1, FBXW11, FBXW7, FER, FGF8, FGFBP3, FGFR4, FGGY, FHDC1, FHOD3, FIGLA, FIS1, FKBP1B, FLT4, FMO4, FNIP2, FNTA, FOSL1, FREM2, FRZB, FTSJ1, FUT3, FUT8, FXR2, FXYD1, FXYD2, FZD1, FZD3, G6PC2, G6PC3, GABARAPL2, GABPA, GABRA2, GABRA3, GABRB2, GALM, GAR1, GAREM1, GARIN1A, GAS2L3, GATA6, GATAD2B, GATB, GBA1, GCH1, GCM1, GDF2, GDF7, GDI2, GEMIN4, GFER, GGN, GHRH, GIT1, GJD4, GNAI2, GNAQ, GNAT3, GNAZ, GNB1, GNB4, GNG2, GNG7, GNL2, GNL3, GNPAT, GOLGA2, GOLM1, GOPC, GORASP2, GP5, GPC3, GPD1, GPD1L, GPER1, GPM6A, GPR173, GPR21, GPR37L1, GPR88, GPX1, GRB2, GRIK2, GRIK3, GRIN1, GSTK1, GSTP1, GTPBP1, GYPB, H2BC17, H3C2, H3C4, H4C11, H4C4, H4C6, HCN3, HDAC1, HDAC3, HDAC4, HELLS, HERC6, HERPUD2, HES6, HGS, HIF1A, HIP1, HIPK1, HLA-DOB, HLA-DRA, HLA-E, HLA-G, HMCES, HMGB1, HNRNPC, HOXB4, HOXC10, HOXD13, HP1BP3, HPSE2, HRAS, HRURF, HSD17B4, HSPB1, HTR4, HTRA1, HTT, HVCN1, HYAL1, ICAM1, IDH3A, IDH3B, IFNA2, IFNA6, IFNG, IFT172, IGF1, IGF2, IGF2R, IGL, IK, IKBKE, IL10, IL12B, IL12RB1, IL15RA, IL17C, IL17RA, IL1B, IL2, IL27RA, IL4I1, IL4R, IL6, IL6ST, ILDR1, INHBB, INSIG2, INTS1, INTS14, IPO5, IREB2, ISLR2, ITGA2, ITGA3, ITGB1BP1, ITGB3BP, ITGB6, ITGB8, ITIH2, JAK2, JMJD6, JUNB, KCNB1, KCNJ11, KCNJ14, KCNJ2, KCNS1, KDR, KIAA0319, KIF14, KIF16B, KIF4B, KIFAP3, KIR2DS2, KIT, KITLG, KLHDC10, KLHL25, KMT5A, KMT5C, KRAS, KRT16, KRTAP2-1, KRTAP2-4, L3MBTL1, LAMA2, LAMB3, LARGE1, LEP, LGALS1, LGALS3, LHCGR, LHFPL4, LIF, LILRA5, LIMS1, LITAF, LMOD2, LONP2, LONRF1, LPCAT1, LRCH1, LRP1, LRP2, LRP5, LRPAP1, LRPPRC, LRRC14, LRRC8A, LRRTM1, LRTM2, LRWD1, LSM5, LSM6, LTA, LTF, LYN, MAD1L1, MAN2A1, MAP1A, MAPK1, MAPK14, MAPRE3, MAPT, MARCHF10, MARCKS, MBL2, MBLAC2, MBTPS1, MCM3AP, MDK, MDM2, MECOM, MECP2, MED1, MEFV, MEIKIN, MEIOC, MEIS1, MEN1, METTL5, MGAT4C, MIB2, MICALL2, MIF, MLLT6, MMD, MME, MMP13, MMP14, MMP2, MNS1, MON1A, MRPS6, MSRB2, MT-ATP6, MTCL1, MTCP1, MTF1, MTPN, MVP, MYL7, MYLK2, MYO1E, MYOC, NAA25, NADK2, NCALD, NCKAP1L, NCOR2, NDFIP1, NDUFA12, NDUFA13, NDUFAB1, NDUFB4, NDUFS3, NEIL2, NEK3, NEK8, NEO1, NEU2, NEURL1, NEUROD1, NF1, NFIA, NFKBID, NFS1, NGF, NKAIN4, NKD2, NKX2-5, NKX2-6, NKX3-1, NKX3-2, NLE1, NLK, NLRP7, NME5, NNMT, NOCT, NOD2, NOTO, NPDC1, NPFF, NPHP3, NPIPA1, NPM1, NPTXR, NR0B2, NR5A2, NRARP, NRGN, NSUN5, NTRK1, NTRK2, NUF2, NUMB, NUPR1, ODAD4, OGDH, ONECUT1, OR1L8, OR2D2, OR2Y1, OR2Z1, OR4C16, OR4D1, OR4L1, OR4N4, OR51B5, OR8B2, ORC1, OSBPL3, OSR1, P2RY6, P4HB, PA2G4, PABIR3, PAGR1, PALS1, PANK1, PAPLN, PARN, PARP9, PARVA, PAWR, PAX3, PAXX, PBRM1, PCDHA4, PCGF2, PCOLCE2, PDPK1, PDPR, PDS5B, PEAK1, PEBP1, PFKFB1, PFKFB3, PFKM, PGAM1, PGK1, PHF10, PHF11, PHF23, PI4K2B, PIGW, PIK3C2B, PIK3CG, PIP4K2B, PIWIL4, PKD1, PKDCC, PKN3, PLA2G1B, PLA2R1, PLAU, PLAUR, PLCG2, PLD4, PLG, PLIN1, PLK5, PLPP1, PLPP5, PLPP6, PLXNA1, PMPCB, PNLIPRP2, PNMA3, PNOC, PNPLA8, POC1A, PODXL, POLA1, PPID, PPIL2, PPM1A, PPM1B, PPP1CB, PPP1CC, PPP3CA, PPP4C, PRDX3, PREX2, PRG2, PRKACA, PRKCE, PRKCI, PRKN, PRODH, PRPF3, PRPH, PRRC1, PRTFDC1, PSAP, PSD, PSMB11, PSMB4, PSMB7, PSMC3, PSTPIP2, PTCD2, PTEN, PTGDR, PTGER1, PTGR1, PTK2B, PTPN2, PTPRH, PTPRN2, PUM1, PYCARD, PYGL, QDPR, RAB11FIP2, RAB12, RAB38, RAB3B, RAB3GAP1, RAB44, RAB7A, RAB8B, RAC1, RAD51, RAET1E, RAP2C, RASA1, RB1, RBBP4, RBBP8, RBM11, RBMX, RBP4, RC3H1, RC3H2, REEP3, REG3G, RELB, RGL1, RGS16, RGS7, RGS8, RHBDD1, RHEB, RHOA, RHOB, RHOF, RHOV, RIMBP3, RIMS1, RNASEL, RNF152, RNF183, ROCK1, RORC, RPL39, RPLP1, RPP21, RPS6, RPTOR, RSPH4A, RUNX1, SAA1, SACM1L, SAMD4A, SAMD4B, SAR1B, SBDS, SBNO2, SCGB1A1, SCN10A, SCN2B, SCP2, SCRIB, SCRN1, SDHB, SDHD, SEC13, SEC61A1, SEMA3B, SEMA4A, SEMA5B, SEMG1, SEPHS1, SERPINA1, SERPINC1, SERPING1, SERTAD2, SETD4, SETDB2, SFI1, SFRP2, SFTPA1, SFXN5, SGSH, SGSM3, SGTB, SH3RF3, SHB, SHKBP1, SHLD1, SIN3A, SIRT2, SKIL, SLC11A2, SLC12A5, SLC13A3, SLC16A2, SLC1A2, SLC1A4, SLC24A3, SLC25A27, SLC25A31, SLC25A5, SLC30A8, SLC36A1, SLC36A3, SLC37A2, SLC38A11, SLC4A5, SLC4A7, SLC52A1, SLC5A2, SLC5A4, SLC6A5, SLC7A2, SLC7A5, SLC9A1, SLC9B2, SLIT1, SLITRK6, SMAD1, SMAD3, SMAD4, SMARCA2, SMARCA4, SMG1, SMO, SMPD1, SNAI1, SNCA, SNX6, SOBP, SOCS1, SOD1, SORL1, SOSTDC1, SOX4, SP7, SPEN, SPG7, SPHK1, SPHK2, SPICE1, SPINK14, SPINK2, SPRED1, SPRR2F, SPTB, SRC, SRGAP2, SRI, SRPK1, SS18L1, SS18L2, SSTR5, STAM2, STARD3NL, STAT5A, STK32B, STK36, STK39, STOML2, STRN, STX18, STXBP2, SUN5, SYCP1, SYN3, SYT17, SYT5, SYT6, TADA2A, TAF9, TANC2, TAS2R30, TAS2R7, TBC1D20, TBC1D7, TCAF1, TCF4, TCF7L2, TENT2, TERB2, TERF2IP, TET2, TET3, TEX101, TEX14, TFAP2A, TFB1M, TFPT, TGFB3, TGFBR1, TGM1, THBS1, THBS3, TIMP1, TIMP3, TIPE3, TLN1, TMBIM6, TMEM258, TMOD4, TMPRSS11F, TMSB4X, TNFAIP6, TNFSF11, TNFSF13, TNIK, TNRC6A, TOMM20L, TOR1B, TOX, TP53INP1, TPCN2, TPM3, TPP1, TPR, TRAF2, TRAF3IP2, TRIM71, TRIML2, TRPC4, TRPV1, TSPAN13, TSPO, TSPY9, TSPYL2, TTC36, TTLL1, TUBA1C, TUBB2B, TUBB4B, TWIST2, TXN, TYMS, TYRO3, U2AF2, UBE2G2, UBE2I, UBE2S, UBQLN1, UNC13A, UQCRQ, USP17L1, USP24, USP25, USP6, UTS2R, UXS1, VAMP3, VASH2, VCL, VDAC3, VEGFA, VEGFD, VEPH1, VPS4B, VPS52, VWA2, WASHC2C, WDHD1, WDR3, WFDC1, WNK2, WNT16, WNT8A, WRAP53, WTIP, XCL1, XKR8, YTHDF1, YWHAZ, ZBED3, ZBTB1, ZBTB49, ZDHHC1, ZDHHC2, ZDHHC3, ZDHHC5, ZFAND2B, ZFP28, ZFP36L1, ZIC1, ZNF114, ZNF543, ZNF599, ZSWIM5, ZWILCH

Column: mmc5.xlsx-h_all_v2022_1_Hs_symbols-Unnamed_187
Genes (1041): ABCA3, ABCB10, ABCB7, ABCC6, ABCG2, ABHD17A, ABHD5, ABI3, ABL1, ACACB, ACADL, ACADM, ACE2, ACSL4, ACSL6, ACSM1, ACTA1, ACTG1, ACTN4, ACVR1C, ADAM29, ADGRG4, ADH7, ADIPOQ, ADM, ADNP, ADORA1, ADRA1B, ADRB2, ADRB3, AFDN, AGAP1, AGRN, AHCY, AIF1, AIP, AJUBA, AKAP5, AKT1, AKT3, ALDH3B1, ALOX5, AMBRA1, AMY2B, ANAPC11, ANAPC2, ANAPC5, ANG, ANGPTL4, ANK1, ANKRD23, ANO1, ANXA2, AP3B1, AP5S1, APAF1, APBB2, APC, APC2, APLF, APOB, APOBEC3F, APOE, APOOL, APP, APPL1, AQP4, ARF4, ARF6, ARHGAP42, ARHGAP8, ARL5B, ARRB2, ARX, ASB11, ATF2, ATG14, ATG16L1, ATP10B, ATP11C, ATP1A2, ATP2B1, ATP2B4, ATP5F1C, ATP5PF, ATP5PO, ATP6V0A4, ATP6V0B, ATP6V1A, ATPSCKMT, ATR, ATXN10, ATXN2, ATXN7L3, AURKA, AVP, AXL, B3GALT4, B4GALT5, BAG3, BAG4, BARD1, BATF3, BCAR3, BCL2, BCS1L, BIN1, BLNK, BLVRB, BMP2, BMP4, BMP7, BMPR1A, BRINP1, BRSK1, BZW2, C1QBP, C1QTNF12, C5AR1, C8A, CACNA1D, CACNA1I, CACNG5, CALCA, CALM1, CAMSAP1, CAMSAP2, CAPG, CAPN2, CAPRIN2, CARD9, CASP9, CAV2, CAV3, CBL, CBLB, CBLN1, CCDC40, CCDC88A, CCL19, CCNB1, CCR1, CCR3, CCT3, CCT6A, CD177, CD1E, CD34, CD36, CD40, CD74, CD80, CD9, CDC14C, CDC25B, CDC42BPG, CDC42SE1, CDC6, CDC73, CDH20, CDK5RAP2, CDY2A, CEACAM1, CELA1, CENPP, CEP120, CEP192, CEP290, CEP97, CERS2, CFAP251, CHMP1B, CHMP2B, CHMP6, CHMP7, CLDN9, CLEC4G, CLK1, CLOCK, CLTB, CLTC, CLTRN, CMKLR1, CNN1, CNOT6L, COBL, COL15A1, COL24A1, COQ5, COX6A1, COX7A2, COX8A, CPE, CPNE9, CREM, CRHBP, CRISPLD2, CRKL, CRX, CSDC2, CSF1, CSF2, CSF3, CSK, CSNK1E, CTBP1, CTH, CTNNB1, CTSD, CTU1, CUL5, CX3CL1, CXADR, CXCL12, CXCL3, CXCL6, CXCL9, CXCR2, CYBA, CYP11B2, CYP27B1, CYP2A13, DAB1, DAOA, DBNL, DCC, DCN, DCP2, DCTN3, DDIT3, DDRGK1, DDX3X, DEPDC1, DGAT2, DGAT2L6, DHX15, DHX29, DIAPH2, DKK1, DLD, DMAC2L, DNA2, DNAH14, DNALI1, DOCK1, DOCK8, DPH3, DPM3, DPYD, DRD4, DST, DTNBP1, DUOX1, DUOXA2, DUSP10, DUSP2, DVL3, DYNC1H1, DYNC2I1, DZIP1, E2F4, E2F6, ECE1, EDN3, EDNRB, EEF1AKMT3, EEF2, EFHB, EFNA4, EFNA5, EGFR, EGR3, EIF2AK3, EIF4G1, EIF4G2, ELAC2, EMP3, ENO3, ENOX1, EPHA10, EPHA3, EPHA4, EPHB3, EPM2AIP1, EPO, EPPK1, EPS15, ERAP2, ERBB2, EREG, ESR1, EVI2B, EXOC6, F2RL1, F3, FAM107A, FAM110A, FAM170B, FAN1, FAS, FBF1, FBLN2, FBP1, FBXO2, FBXO21, FBXW7, FCER1A, FER, FES, FFAR2, FGF9, FGFR3, FGG, FIGNL1, FLRT3, FLVCR1, FMR1, FNBP1, FOXF1, FOXJ1, FOXO4, FOXP1, FPGS, FRMD4A, FSCN1, FTH1, FURIN, FUS, FUT4, FXYD3, FXYD6, FYN, FZD4, FZD5, GABRA4, GABRB3, GABRD, GAL, GALNT10, GALT, GARS1, GAS1, GATA1, GATA5, GBP6, GBX2, GCG, GFAP, GGT1, GHRHR, GJC2, GLTP, GNB1, GNB3, GNG10, GNG4, GNGT2, GNRHR, GOLGA3, GOLGA8B, GOLT1A, GP1BA, GP9, GPAA1, GPC4, GPI, GPLD1, GPN3, GPR20, GPR4, GPR68, GRB2, GREM1, GRIK2, GRIN2A, GRK2, GRM2, GRSF1, GSX1, GSX2, H1-1, H2BC15, H2BC21, H2BC5, H2BC7, H3C3, H3C4, H4C1, H4C12, HBEGF, HCN4, HDAC10, HDAC4, HDAC9, HDGF, HECW1, HELQ, HERC5, HIF1A, HINFP, HIP1, HLA-DPA1, HLA-DRB1, HLA-G, HLTF, HMGCS2, HMOX1, HNRNPD, HNRNPF, HNRNPU, HOXA7, HOXB5, HP1BP3, HPGD, HRG, HSD17B8, HSF1, HTATSF1, HTR3A, HTT, HVCN1, HYAL3, HYCC2, ICOSLG, ID2, IDE, IDH3B, IDH3G, IFNA1, IFNA2, IFNB1, IFT57, IGF1R, IGFBP1, IGFBP2, IGFBP5, IGLL1, IKBKE, IL13RA2, IL16, IL17D, IL23R, IL2RA, IL6, IL6R, ILF2, INCENP, INO80, INS, INSRR, INTS6, IRAG2, IRF2BP2, ISG15, ITFG2, ITGA3, ITGA4, ITGA6, ITGB1BP2, ITGB4, ITIH3, IVL, JAGN1, JAK1, JMY, JPH4, JPT1, KAT8, KCNAB2, KCNC1, KCNE1, KCNE2, KCNG4, KCNH8, KCNIP3, KCNJ14, KCNJ15, KCNK10, KCNMA1, KCNS2, KCNT1, KCTD14, KDM4E, KIAA0319, KIF13B, KIF1A, KIF24, KIR2DL4, KL, KLF4, KPNA1, KRTAP2-2, KYAT3, LACTB2, LAMC2, LAMP1, LAPTM5, LARGE2, LCA5, LEF1, LEFTY2, LEPR, LEPROT, LHCGR, LIG4, LIMK1, LIMS2, LIPA, LMOD3, LNPEP, LPAR6, LPIN1, LPIN3, LPL, LPO, LRP11, LRRC14, LRRC8C, LRRN1, LRRTM3, LTF, LYN, MAF, MAGEC3, MAGI3, MAGT1, MAP1B, MAP1LC3B2, MAP2K2, MAP3K1, MAP3K13, MAPK15, MAPK3, MAPKAPK5, MAPT, MARCHF1, MARCHF8, MAS1, MATR3, MBL2, MCAM, MCM8, MDH1B, MECP2, MEF2C, MEGF8, MEN1, MET, METTL16, METTL9, MFNG, MGAT5, MGST3, MINK1, MIS12, MMP14, MMP9, MMRN2, MND1, MOCS2, MOGS, MORC1, MPV17L, MRM2, MRPL10, MRPL33, MRPS5, MSN, MT-ATP8, MTCH1, MTMR1, MTNR1B, MUC1, MUL1, MXRA5, MYADM, MYH9, MYOF, NAA15, NAA50, NAAA, NACC2, NAT8, NAV3, NBAS, NCALD, NCBP2, NCK2, NCOA4, NCOA5, NCSTN, NDRG4, NDUFB5, NDUFV1, NEDD4L, NEUROG1, NF1, NFATC2, NFATC4, NFE2L1, NFKB1, NFKBID, NGB, NGEF, NGFR, NID1, NKX2-2, NKX2-3, NKX6-1, NLRP1, NLRP9, NODAL, NOL3, NOP56, NOS1, NOX4, NPEPPS, NPHP4, NPM1, NPPA, NPS, NR1D1, NR1D2, NR2E1, NR3C1, NRARP, NRDE2, NRROS, NT5C2, NTRK2, NTRK3, NUDT1, NUDT4, OGT, OPRPN, OR10AG1, OR10Q1, OR2W1, OR2Z1, OR4C11, OR7E24, OR8K5, ORC2, OSBP2, OSGIN1, OSR1, OVOL1, OXCT1, PABPC4L, PAFAH1B2, PAN2, PARD6A, PARN, PARP6, PAX2, PAX5, PBK, PC, PCDHA3, PCLO, PCSK9, PDCD4, PDE4D, PDE5A, PDGFA, PDGFRA, PDPK1, PEAR1, PEF1, PFAS, PFKFB4, PFN1, PGAM2, PGAP1, PGLS, PGR, PHEX, PHF10, PHF19, PHOX2B, PIAS1, PICALM, PIGR, PIK3C3, PIK3R1, PIK3R5, PILRB, PINK1, PIP4K2A, PIP5K1B, PKD2, PKP2, PLCB1, PLCD4, PLCE1, PLCG1, PLN, PLXNB1, PMEPA1, PNN, POGZ, POLD1, POLR2C, POR, PORCN, PPARA, PPARG, PPARGC1A, PPHLN1, PPIAL4E, PPID, PPP1CA, PPP1R10, PPP1R7, PPP3CB, PPP3R1, PRDM9, PRIMA1, PRKAA1, PRKAA2, PRKCD, PRPS1, PRR5L, PRSS12, PSMB11, PSMB9, PSMC6, PSMD10, PSMD3, PSTPIP1, PTGER2, PTH1R, PTPN12, PTPRC, PTPRJ, PTPRM, PYGL, RAB21, RAB26, RAB2B, RAB3GAP1, RAB9A, RABEP1, RAD51C, RAD9A, RAG2, RAI14, RALGPS1, RANGRF, RAPGEF2, RASA3, RBBP7, RBM15B, RBM23, RBM4, RBMS1, RBP4, RBPJ, RBPMS2, RDX, REC8, REEP6, RELA, REST, RETN, RFFL, RFLNB, RGL4, RGS10, RGS2, RHOA, RHOBTB2, RHOD, RIMBP2, RIN2, RIPK2, RLN1, RNASE8, RNF10, RNF183, RNF212, RNF217, RNFT1, RNPS1, ROBO2, ROCK1, ROMO1, ROPN1L, RPL22, RPS27A, RPS6KA2, RPS6KB1, RPS6KB2, RPS7, RRM2B, RSAD2, RTEL1, RUNX3, S100A8, S1PR1, SAG, SAP30L, SASH3, SCG2, SCG5, SCN4B, SCN8A, SCNN1A, SCNN1G, SDC4, SDE2, SDHC, SEC13, SEC22B, SEMA3E, SEMG2, SENP6, SENP8, SERINC5, SERPINA10, SERPINB13, SESN1, SETD2, SFTPD, SGCA, SGIP1, SGTA, SH3GL2, SH3GLB1, SHANK3, SHB, SHH, SHOX2, SHPK, SHTN1, SIRT5, SIT1, SKA3, SLC12A2, SLC17A1, SLC1A3, SLC1A5, SLC22A16, SLC25A19, SLC25A6, SLC27A4, SLC35B2, SLC35C1, SLC38A1, SLC38A9, SLC39A5, SLC3A2, SLC4A8, SLC5A3, SLC5A5, SLC5A8, SLC8A2, SLC9A8, SLITRK5, SLU7, SMAD2, SMAD3, SMAP1, SMARCB1, SMARCC1, SMG1, SMIM14, SMN2, SMURF1, SNAI2, SNCA, SNX4, SNX5, SNX8, SOD2, SOSTDC1, SOX5, SOX9, SPAG17, SPAM1, SPDYC, SPHK1, SPINK1, SPINT1, SPOPL, SPRED1, SPRED2, SPRR2G, SPRY4, SPTBN1, SPTBN4, SPTBN5, SRC, SRD5A3, SREBF1, SRPK1, SRPK2, SRRT, SRSF10, SRSF5, ST3GAL2, ST3GAL5, STAC, STAT3, STAU2, STK35, STOML2, STRA8, STRBP, STX11, STX2, STXBP3, SULF1, SUPT6H, SUZ12, SYK, SYN1, SYNE3, SYNJ2BP, SYT17, TACR1, TACSTD2, TAF1, TAF11, TAF15, TAF1L, TAOK1, TAS2R19, TAS2R9, TBATA, TCAF2, TCAP, TCF3, TEKT2, TEPSIN, TERB2, TES, TESPA1, TEX12, TF, TFAP2B, TFRC, TGFB2, TGFB3, THBS1, THBS4, THOC1, THY1, TIAM1, TLR9, TMEM161A, TMEM176A, TMEM184A, TMEM98, TMOD3, TNF, TNIP2, TNN, TOMM20, TPCN2, TPGS1, TPH1, TPM4, TPX2, TRABD2A, TRAPPC4, TREM2, TRIM11, TRIM21, TRIM23, TRIM27, TRIM32, TRIM6, TRIM67, TRPM7, TSEN2, TSHR, TSPAN8, TSPO2, TSPY1, TSPY3, TSR1, TTC21A, TTC36, TTLL12, TUBB, TYMP, UBE2H, UBE2L3, UBR2, UCMA, UCN, UHMK1, UMOD, UQCRQ, USE1, USP17L28, USP27X, USP28, USP29, UVRAG, UXT, VAMP1, VAMP4, VAPB, VDAC2, VEGFA, VPS37A, VWCE, WAS, WASHC2A, WDR46, WDR48, WIPI1, WNK1, WNT2B, WNT3, WNT3A, WNT5A, XCL1, XPC, YWHAE, ZBTB1, ZC3H12A, ZC3H18, ZFP36L2, ZFYVE1, ZFYVE26, ZIC3, ZNF365, ZNF555, ZNF558, ZNF567, ZNF675, ZNF813, ZNF830, ZNHIT3, ZRANB1, ZSWIM6, ZSWIM8, ZYG11B

Column: mmc5.xlsx-h_all_v2022_1_Hs_symbols-Unnamed_188
Genes (1033): A2ML1, AAMP, ABCB4, ABCB9, ABCC1, ABCC6, ABCD1, ABL2, ABRAXAS1, ACE, ACE2, ACP2, ACP6, ACSBG1, ACTB, ACTL6A, ACTR3, ACVR2A, ADAM15, ADAM17, ADAM22, ADAM30, ADCY1, ADD1, ADH7, ADHFE1, ADIPOQ, ADORA1, ADRA2A, ADRA2C, ADRB2, AEBP2, AFF2, AGO1, AGTR2, AHCYL1, AK1, AK4, AK5, AKAP5, AKT1, ALDH1A3, ALDH1L2, ALDH8A1, ALKBH8, ALOX5AP, AMBRA1, ANAPC4, ANAPC7, ANKRD17, ANKRD6, ANXA1, ANXA6, ANXA7, AP3B1, AP3M1, APC, APCDD1L, APCS, APOA1, APOBEC1, APOC3, APPL2, AQP2, AR, ARF6, ARHGAP35, ARHGEF39, ARID2, ARL6, ARLN, ARNT, ARPC2, ARPC5L, ARRB2, ASAH2B, ASB5, ASB7, ASPH, ASTN2, ATAD3A, ATF5, ATG16L1, ATG2A, ATP11A, ATP1A2, ATP1A3, ATP2B2, ATP5F1A, ATP6V1A, ATP6V1D, ATP6V1F, ATP8A2, ATPSCKMT, ATRIP, AURKB, AURKC, AVPR1A, B3GALNT1, B4GALT1, BABAM1, BABAM2, BAG4, BARD1, BAX, BAZ1B, BBS7, BCAS3, BCL11A, BCL2, BCL2L14, BCL3, BDNF, BEX3, BICD1, BLM, BLOC1S2, BLOC1S4, BMP2K, BMP4, BMPR1A, BMPR1B, BMPR2, BMX, BOK, BRSK1, BSG, BST2, BTBD8, BUB1, C1QBP, C1R, C8B, CA9, CACNA1C, CACNA1E, CACNA1S, CACNG4, CALB1, CAMK2D, CAMK4, CAPRIN2, CARD11, CASP3, CASR, CATSPER4, CAV1, CAV3, CBL, CBLB, CC2D1A, CCL20, CCN1, CCNL1, CCR1, CCR2, CD180, CD19, CD2, CD200R1, CD36, CD40, CD46, CD47, CD81, CDC14C, CDC42, CDC42SE2, CDCA8, CDH1, CDK16, CDK20, CDK5RAP2, CEP152, CEP164, CFAP100, CFAP54, CFAP91, CHCHD2, CHMP2A, CHMP6, CHRNA4, CHST11, CIMAP3, CIPC, CIRBP, CIRSR, CLC, CLEC4C, CLEC5A, CLEC6A, CLIC5, CLK2, CLN3, CLOCK, CLTC, CNKSR3, CNN2, CNPY4, COG4, COL17A1, COL4A5, COL6A2, COLQ, COQ2, CORT, COX15, COX19, COX6A2, COXFA4, CPEB2, CPSF4, CRACR2A, CREB1, CREB3L2, CREBL2, CRH, CRHR1, CRK, CSF1R, CSGALNACT2, CSH1, CSNK1G2, CSNK2A1, CST9L, CTBP2, CUL9, CUX2, CWH43, CX3CL1, CX3CR1, CXCL11, CYB561A3, CYBA, CYBB, CYFIP2, CYP17A1, CYP26B1, CYP27B1, CYP7A1, DAB2, DAB2IP, DAG1, DBF4B, DBI, DBN1, DBR1, DCANP1, DDB1, DDI2, DDIT4, DDR1, DDRGK1, DDT, DDX6, DEFB105A, DFFA, DGAT2, DGKZ, DHX37, DIO3, DLG1, DLST, DNAJA4, DNAJC19, DNALI1, DNM3, DPF3, DPM1, DPP10, DR1, DRD5, DROSHA, DSPP, DST, DSTYK, DTNBP1, DTX3L, DUSP4, DVL1, DYNAP, DYNC1H1, DZIP1L, E4F1, ECE1, EDNRA, EEF1D, EFNA5, EFNB2, EFTUD2, EGFR, EGR1, EIF2D, EIF2S2, EIF5A, ELAVL1, ELF1, EML4, EN1, ENPEP, EP300, EPB41L4B, EPHA5, EPHA6, EPHA7, EPRS1, ERBB3, ERBB4, ESR1, ESR2, EXOC2, EXT1, EZHIP, EZR, F12, F7, FAM209A, FASTKD2, FBXL20, FBXO22, FBXO31, FCGR2B, FCHSD1, FCSK, FER, FFAR1, FGB, FGF10, FGF13, FIGNL1, FLCN, FLRT1, FLRT2, FLT4, FMR1, FN1, FNBP1L, FOSL1, FOXC2, FOXD1, FOXO4, FUT7, FUT8, FYN, FYTTD1, G0S2, GAB1, GABBR1, GABRA5, GABRB1, GABRD, GABRG2, GAS2, GATA2, GATA5, GCH1, GGA2, GGN, GHSR, GLP1R, GLRX2, GNB2, GNG11, GNG8, GOT1, GP1BB, GPC2, GPC3, GPER1, GPR4, GRIN1, GRIN2B, GRM3, GRP, GSG1L, GSK3A, GSX2, GTPBP4, H1-2, H2AC18, H2AC6, H2BC12, H2BC12L, H3C1, H3C7, H4C11, H4C2, H4C8, H6PD, HABP4, HAPLN1, HAUS3, HAVCR2, HCFC2, HCK, HDAC3, HDAC9, HERC4, HES1, HINT1, HIP1R, HLA-B, HLA-DPB1, HLA-DQA2, HLA-DRB3, HLA-G, HMOX1, HNRNPA1, HNRNPD, HNRNPH1, HNRNPK, HNRNPL, HORMAD1, HOXA2, HOXB6, HSD17B4, HSF1, HSF2, HSP90AB1, HSPA8, HTRA2, HYAL2, HYLS1, IBTK, ID4, IDE, IDH3G, IDO1, IFNA2, IFNAR1, IFNLR1, IFT54, IGF1, IGF1R, IGF2, IGFBP3, IGL, IKBKB, IKBKE, IL12A, IL15, IL17F, IL19, IL1B, IL23R, IL2RG, IL31RA, IL33R, IL4I1, IL6ST, IL7R, ILK, INCENP, ING2, INHBA, INPP5J, INTS14, ISG15, ISG20L2, ITGA2, ITGA2B, ITGA3, ITGB1, ITGB3, ITIH4, ITLN1, JAK2, JMJD1C, JOSD1, JPT2, JUND, KCNB2, KCNC2, KCNIP2, KCNJ16, KCNK18, KCNK5, KCNQ1, KCTD1, KDM1A, KDM2A, KDM4D, KDR, KEAP1, KIF13B, KIF26B, KIF4B, KIF5A, KIF6, KIF9, KLF4, KLHDC1, KLHL21, KLHL40, KLRC2, KLRK1, KMT5B, KRT2, KRTAP10-4, KRTAP4-12, KRTAP5-8, KSR2, KYAT3, LACC1, LAMA1, LAMP2, LCMT1, LDLRAP1, LGR4, LHCGR, LIF, LILRB1, LIMCH1, LIME1, LIMK1, LORICRIN, LOXL2, LPIN1, LRP6, LRRC32, LRRC8C, LSG1, LSM1, LST1, LTB4R, LY6K, LYN, LYPD4, LZTS1, MADCAM1, MAN2A1, MAP1LC3A, MAP2, MAP2K4, MAP3K12, MAP3K5, MAPK7, MAPK8, MAST1, MBTPS1, MC3R, MCOLN1, MDM2, MECP2, MELTF, METTL22, MFGE8, MFSD2A, MGARP, MIA3, MICOS10, MIEF1, MKNK1, MLST8, MMP14, MMP15, MOBP, MON1B, MPHOSPH8, MPO, MPP7, MRPL13, MRPL21, MRPL41, MRPL55, MS4A2, MSI2, MSMO1, MTMR3, MTOR, MTTP, MUC13, MUS81, MXD3, MYB, MYCBP2, MYO1B, MYO5B, NAA50, NAAA, NACC2, NBDY, NCKAP1L, NDC1, NDRG4, NDUFAF2, NDUFB6, NDUFS4, NFKB1, NFKBIA, NFKBIZ, NGF, NIN, NKX3-1, NKX6-1, NLGN2, NLGN3, NLRP10, NMB, NME9, NMRK2, NMU, NNAT, NOC2L, NOP53, NOS1AP, NOS2, NOTCH1, NOTCH2, NPEPPS, NPL, NPNT, NPPA, NPPC, NR3C1, NR4A2, NR5A1, NRG1, NRP1, NT5C2, NTF3, NTRK3, NUDCD2, NUDT5, NUP98, OAT, OCLN, OGT, OPN1MW2, OR10H5, OR1N2, OR2V1, OR4D6, OR4S2, OR56B4, OR5J2, OR7C2, OR8B8, OR8H3, ORC4, OSTM1, OXGR1, P2RX2, P2RY11, P2RY12, PAFAH1B1, PAK1, PALLD, PARD6B, PARN, PASD1, PAX7, PAXX, PCBD2, PCBP1, PCDH12, PCDH17, PCDHA2, PCSK4, PCSK9, PDE1A, PDE4B, PDGFA, PDGFB, PDGFD, PDIA2, PDLIM3, PDX1, PDZK1, PEX14, PFKFB1, PHB1, PHF2, PHF20, PHF8, PI16, PICK1, PIK3R3, PIK3R4, PIKFYVE, PIP, PIP4K2C, PIP5K1C, PIWIL1, PIWIL2, PKD2L2, PLA2G10, PLA2G2F, PLA2G3, PLA2G5, PLA2G6, PLCE1, PLCG2, PLG, PLN, PLOD2, PLTP, PMCH, PMF1, POGLUT1, POLH, POM121L2, PON1, POU3F2, POU4F2, PPARGC1B, PPIA, PPIL3, PPP1CB, PPP1R1B, PPP1R8, PPP3CA, PPP3R1, PRDX4, PRICKLE1, PRKACA, PRKAR1B, PRKCH, PRKCZ, PRKD1, PRKD2, PRMT7, PROK1, PRPF19, PRPS2, PRR16, PRSS56, PSMC1, PSMD7, PSMD9, PSME3IP1, PTBP3, PTEN, PTGDS, PTGER3, PTK7, PTN, PTPN1, PTPN13, PTPN18, PTPN7, PTPRJ, PTPRK, PTPRN, PUM1, PVALEF, PYCARD, PYHIN1, PZP, RAB39B, RAB3IP, RAB8B, RAB9B, RACGAP1, RAD51, RAD51B, RAD51C, RAET1G, RAF1, RAP1B, RAPGEF6, RASL11A, RASSF9, RAVER2, RBM22, RECQL, RETREG3, RGMA, RGS16, RGS2, RGS4, RGSL1, RHOA, RHOB, RHOG, RIC3, RIOK2, RIPOR2, RLBP1, RND2, RNF182, RNF19A, RNF31, RP2, RPA2, RPL29, RPL8, RPS21, RPS24, RPS6, RPS6KB1, RPS8, RRAGD, RRM2B, RTN4R, RTN4RL2, S100A4, S100A9, SACS, SAG, SAMD11, SAV1, SCD5, SCIMP, SCN5A, SCN9A, SCNN1B, SCRIB, SCT, SDHD, SEC31A, SEMA3G, SEMA6D, SEMG1, SERPINA11, SERPINE1, SERPINE2, SESN3, SETD2, SETD3, SETX, SFN, SH2D1A, SH3RF1, SHANK3, SHH, SIPA1, SIRT4, SLA2, SLAMF1, SLC16A1, SLC16A9, SLC17A9, SLC1A6, SLC24A4, SLC24A5, SLC25A10, SLC25A14, SLC25A33, SLC25A39, SLC26A5, SLC26A6, SLC27A6, SLC29A4, SLC2A1, SLC34A1, SLC35B3, SLC35D3, SLC39A3, SLC43A2, SLC4A3, SLC66A2, SLC6A1, SLC6A19, SLC6A20, SLC8A1, SLCO3A1, SLIT3, SMAD3, SMAD4, SMAD7, SMARCA4, SMARCC2, SNAP23, SNCA, SNX10, SOCS5, SOD3, SORL1, SOX14, SOX18, SOX6, SOX9, SPDYE4, SPEF1, SPINDOC, SPIRE1, SPOUT1, SPP1, SPP2, SPRR3, SPTBN2, SRC, SREBF1, SRF, SRI, SRPK2, SRSF2, SSBP3, SSTR1, ST3GAL2, ST6GALNAC1, ST8SIA4, STAT2, STIM1, STIM2, STK40, STOML2, STX11, STYX, SUFU, SYT15, SYT3, SZT2, TAB1, TACR1, TACSTD2, TAF10, TAF12, TAF7L, TAF9, TAFAZZIN, TARM1, TAS2R20, TASOR, TBC1D25, TCF7, TENT4B, TEX11, TFAP2A, TFAP4, TFR2, TGFB1, TGFBR1, THADA, THAP5, THBS1, THPO, THTPA, TIAL1, TIAM1, TIGAR, TLR2, TMED4, TMEM127, TMEM201, TMOD2, TMSB4Y, TNF, TNFAIP3, TNFRSF12A, TNK1, TNP2, TOMM70, TOP1, TOR2A, TP63, TPBG, TPH1, TPRKB, TPSD1, TRAPPC13, TRAPPC6B, TREM2, TRIB3, TRIM27, TRIM32, TRIM37, TRIM68, TRIM73, TRIP13, TRPM4, TRPV1, TSC1, TSPY4, TSPY9, TTC7A, TTK, TTLL11, TTN, TUBA4B, TUBB, TUBB2A, TUBB8, TYMP, UBE2L3, UBE2N, UBE2R2, UBQLN1, UBR3, UGT2B17, UHMK1, ULK2, UMOD, UPF1, USP10, USP17L10, USP22, USP33, USP37, USP43, USP47, UXT, VAMP2, VAMP4, VAV3, VCPIP1, VDAC3, VEGFD, VIM, VPS11, VPS13C, VPS28, VPS37B, VPS37D, VWDE, WDPCP, WDR12, WDR36, WFDC8, WFS1, WNK4, WNT1, WNT3A, WNT5A, WT1, WWTR1, XCL1, XPO1, ZBED3, ZBTB1, ZBTB20, ZBTB46, ZC3H12A, ZDHHC11B, ZNF335, ZNF383, ZNF441, ZNF516, ZNF622, ZNF692, ZNF703, ZNF98
